Source: Rummagene, which extracts columns of genes from supplementary tables. Genes are given as human symbols even where the study used another organism, and not in the table's order.

Genes (8): TRPC6, NOS3, GUCY1B1, NOS1, GUCY1A1, GAPDH, NOS2, GUCY1A2
Column: ijms-22-12485.nxml--Gene_Symbol
Caption: All samples were measured in duplicate. Sequences of gene specific primers are listed in **Table 1**  List of gene-specific primers used in this studyGAPDHTRPC6NOS1NOS2NOS3GUCY1A1GUCY1A2GUCY1B1GUCY1B2

Paper: PMC8621407
